Paper: PMC4491890
Gene lists read by software from the paper's tables and supplementary files (Rummagene). Names were converted to human gene symbols, whatever the organism studied; row order is not kept.

Column: 12885_2015_Article_1443.nxml--Gene
Caption: be candidate SNPs related to the exposure and metabolism of sunitinib were analyzed (Table **1**)  SNPs and the genotypes in 13 previously reported genesNR1I3CYP1A1ABCG2ABCB1VEGFR2FLT3
Genes (6): ABCB1, ABCG2, CYP1A1, FLT3, KDR, NR1I3
